Source: Rummagene, which extracts columns of genes from supplementary tables. Genes are given as human symbols even where the study used another organism, and not in the table's order.

Genes (34): AEBP1, APCS, CCN5, CX3CR1, CXCL10, CXXC5, EDN1, EPHA2, IGF1, IL10, KLF4, LOXL1, LPAR1, MMP7, NEU3, NFE2L2, PGAM5, POSTN, PPARA, PRDX4, PTGES, PTGS2, RPS6KB2, S100A4, S1PR2, S1PR3, SDC1, SULF2, TLR2, TLR4, TNF, TRIB3, TSC22D3, VEGFA
Column: 41598_2021_98674_MOESM7_ESM.xlsx-Sheet2-Supplementary_Table_ST7_PFRGs_whose_expression_levels_significantly_correlate_with_MLS_See_Methods_for_details; 41598_2021_98674_MOESM7_ESM.xlsx-Sheet2-Unnamed_4
Caption: (n = 34) correlates with MLS in mammals (Fig. 5b; Supplementary Table ST6 and **ST7**)  Supplementary Table 7

Paper: PMC8481473
